Paper: PMC9966340
Source: Rummagene, which extracts columns of genes from supplementary tables. Genes are given as human symbols even where the study used another organism, and not in the table's order.

Column: jpm-13-00188.nxml--External_Gene_Name
Caption: when compared with the genes with positive coefficients. The hazard ratios are described in **Table 2**  Cox proportional-hazard analysis results of 66 candidate genesZIC3ACP7EPPK1PCDHA8PRLRRHODDRC1
Genes (7): PCDHA8 DRC1 RHOD ACP7 PRLR EPPK1 ZIC3
